Paper: PMC9800604 (part 3 of 9)
Gene lists read by software from the paper's tables and supplementary files (Rummagene). Names were converted to human gene symbols, whatever the organism studied; row order is not kept.

Column: Table_2.xlsx-DEGs_CD8__TEM1-CD8_effector_memory_T_cells_1
Genes (1975): AAK1, AATF, ABCF1, ABHD14B, ABI1, ABI3, ABRACL, ABTB1, ACAA2, ACADVL, ACAP1, ACAP2, ACIN1, ACP1, ACTB, ACTG1, ACTN4, ACTR1B, ACTR2, ACTR3, ADAM8, ADAR, ADD3, ADGRE5, ADH5, ADIPOR1, ADRM1, ADSS2, AGTRAP, AHNAK, AIMP1, AIP, AKAP13, AKAP9, AKIRIN1, AKIRIN2, AKNA, AKR1B1, ALDH9A1, ALDOA, ALKBH5, ALKBH7, ALOX5AP, AMZ2, ANAPC11, ANAPC16, ANAPC5, ANKHD1, ANKRD12, ANKRD44, ANP32A, ANP32B, ANP32E, ANTKMT, ANXA1, ANXA11, ANXA2, ANXA2R, ANXA5, ANXA6, ANXA7, AOAH, AP1M1, AP2M1, AP2S1, AP3S1, APBB1IP, APEH, APEX1, APH1A, APMAP, APOBEC3C, APOBEC3G, APOL6, APRT, ARAP2, ARF1, ARF4, ARF5, ARF6, ARFGAP2, ARFRP1, ARGLU1, ARHGAP15, ARHGAP25, ARHGAP30, ARHGAP4, ARHGAP45, ARHGAP9, ARHGDIA, ARHGDIB, ARHGEF1, ARHGEF3, ARID4B, ARID5B, ARIH2, ARL2BP, ARL4C, ARL5A, ARL6IP1, ARL6IP4, ARL6IP5, ARLN, ARPC1A, ARPC1B, ARPC2, ARPC3, ARPC4, ARPC5, ARPC5L, ARRB2, ASF1A, ASH1L, ATF6B, ATF7IP, ATG3, ATIC, ATM, ATP1A1, ATP2B4, ATP5F1A, ATP5F1B, ATP5F1C, ATP5F1D, ATP5F1E, ATP5IF1, ATP5MC1, ATP5MC2, ATP5MC3, ATP5ME, ATP5MF, ATP5MG, ATP5MJ, ATP5MK, ATP5PB, ATP5PD, ATP5PF, ATP5PO, ATP6AP1, ATP6AP2, ATP6V0B, ATP6V0C, ATP6V0D1, ATP6V0E1, ATP6V0E2, ATP6V1F, ATP6V1G1, ATRAID, ATRX, ATXN10, AUP1, AURKAIP1, B2M, BABAM1, BACC1, BAG6, BANF1, BAX, BAZ1A, BAZ1B, BAZ2A, BBLN, BBX, BCAP31, BCAS2, BCL11B, BCLAF1, BDP1, BECN1, BIN1, BIN2, BIRC6, BLOC1S1, BLOC1S4, BNIP2, BPTF, BRD2, BRK1, BRMS1, BRWD1, BSG, BST2, BTF3, BTG1, BTG2, BTN3A2, BTN3A3, BUB3, BZW1, C11orf58, C12orf57, C12orf75, C16orf54, C18orf32, C19orf53, C1QBP, C9orf78, CABIN1, CACYBP, CALCOCO2, CALM1, CALM2, CALM3, CALR, CAMK4, CAMLG, CANX, CAP1, CAPN2, CAPZA1, CAPZA2, CAPZB, CARD16, CASP1, CASP4, CASP8, CAST, CBLB, CBX3, CCAR2, CCDC107, CCDC12, CCDC124, CCDC167, CCDC69, CCDC85B, CCDC90B, CCL4, CCL4L2, CCL5, CCND2, CCND3, CCNDBP1, CCNG1, CCNH, CCNI, CCNL1, CCSER2, CCT2, CCT3, CCT4, CCT5, CCT6A, CCT7, CCT8, CD164, CD2, CD247, CD27, CD37, CD3D, CD3E, CD3G, CD44, CD46, CD47, CD48, CD5, CD52, CD53, CD6, CD63, CD69, CD7, CD74, CD82, CD84, CD8A, CD8B, CD96, CD99, CDC123, CDC25B, CDC26, CDC37, CDC40, CDC42, CDC42EP3, CDC42SE1, CDC42SE2, CDK2AP2, CDK5RAP3, CDKN1B, CEBPZ, CELF2, CFAP97, CFL1, CFLAR, CGGBP1, CHCHD10, CHCHD2, CHD1, CHD2, CHD3, CHD9, CHI3L2, CHMP2A, CHMP4A, CHST12, CHURC1, CIAO1, CIAO2A, CIAO2B, CIB1, CIRBP, CISD3, CITED2, CKLF, CLDND1, CLEC2B, CLEC2D, CLIC1, CLIC3, CLINT1, CLNS1A, CLPP, CLTA, CLTB, CMC1, CMPK1, CMTM3, CMTM6, CNBP, CNIH1, CNN2, CNOT2, CNOT7, CNOT8, CNPPD1, CNPY2, CNPY3, COMMD6, COMMD7, COPB1, COPB2, COPE, COPS5, COPS6, COPS9, COPZ1, CORO1A, CORO1B, CORO7, COTL1, COX14, COX16, COX17, COX4I1, COX5A, COX5B, COX6A1, COX6B1, COX6C, COX7A2, COX7A2L, COX7B, COX7C, COX8A, COXFA4, CPNE1, CPNE3, CRBN, CRIP1, CRLF3, CRTAP, CSDE1, CSK, CSNK1A1, CSNK1D, CSNK2B, CSRP1, CST7, CSTB, CTR9, CTSC, CTSD, CTSS, CTSW, CUTA, CWC15, CXCR3, CXCR4, CYB5R3, CYBA, CYBC1, CYC1, CYCS, CYFIP2, CYLD, CYRIB, CYTH1, CYTH4, CYTIP, DAD1, DAP3, DARS1, DAXX, DAZAP2, DBI, DBNL, DCAF7, DCK, DCTN2, DCTN3, DCXR, DDIT4, DDOST, DDT, DDX17, DDX18, DDX21, DDX24, DDX39A, DDX39B, DDX3X, DDX46, DDX5, DDX6, DECR1, DEF6, DEGS1, DEK, DENND1C, DENND2D, DENR, DERL1, DGCR6L, DGKA, DGKZ, DGUOK, DHPS, DHRS7, DHX36, DIAPH1, DIP2A, DNAJA1, DNAJA2, DNAJB1, DNAJB14, DNAJB6, DNAJC1, DNAJC15, DNAJC19, DNAJC7, DNAJC8, DNMT1, DNTTIP2, DOCK10, DOCK2, DOCK8, DOK2, DPM3, DPP7, DPY30, DR1, DRAP1, DSTN, DUSP1, DUSP2, DUT, DYNC1H1, DYNLL1, DYNLT3, EAPP, ECH1, ECHS1, ECI2, EDF1, EEF1A1, EEF1B2, EEF1D, EEF1G, EEF2, EFCAB14, EGLN2, EHD1, EID1, EIF1, EIF1AX, EIF1B, EIF2AK1, EIF2S2, EIF2S3, EIF3A, EIF3D, EIF3E, EIF3F, EIF3G, EIF3H, EIF3I, EIF3K, EIF3L, EIF3M, EIF4A1, EIF4A2, EIF4B, EIF4E2, EIF4EBP2, EIF4G1, EIF4G2, EIF4H, EIF5, EIF5A, EIF5B, EIF6, ELAVL1, ELF1, ELOB, ELOC, ELOVL5, EMB, EMC10, EMC3, EMC4, EMC6, EMC7, EMD, EML4, EMP3, ENO1, ENSA, ENY2, EOMES, EPB41, EPC1, EPRS1, EPS15, ERAP2, ERGIC3, ERH, ERICH1, ERLEC1, ERP29, ERP44, ESD, ESYT1, ETFA, ETS1, EVI2B, EVL, EWSR1, EZR, F2R, FAAP20, FABP5, FAM107B, FAM133B, FAM162A, FAM174C, FAM204A, FAM32A, FAU, FBL, FBXL5, FBXO7, FBXW5, FCMR, FCRL6, FDFT1, FDX1, FERMT3, FGD3, FGFR1OP2, FIP1L1, FIS1, FKBP11, FKBP1A, FKBP5, FKBP8, FLI1, FLII, FLNA, FLOT1, FLOT2, FLT3LG, FNBP1, FNBP4, FNTA, FOS, FOXN3, FOXP1, FRG1, FTH1, FTL, FUNDC2, FUS, FXR1, FXYD5, FYB1, FYN, FYRD1, G3BP1, G3BP2, G6PD, GABARAP, GABARAPL2, GADD45B, GADD45GIP1, GAPDH, GATA3, GBP1, GBP2, GBP4, GBP5, GCC2, GDI1, GDI2, GGNBP2, GHITM, GIMAP1, GIMAP2, GIMAP4, GIMAP5, GIMAP6, GIMAP7, GLG1, GLIPR1, GLIPR2, GLOD4, GLRX, GLTP, GLUD1, GMFG, GMIP, GNAI3, GNAS, GNB2, GNG2, GNG5, GNPTG, GOLGA4, GOLGA7, GOLPH3, GON4L, GORASP2, GPATCH8, GPBP1, GPI, GPR171, GPR174, GPR183, GPR65, GPS1, GPS2, GPSM3, GPX4, GRAP2, GRB2, GRK6, GRSF1, GSDMD, GSTK1, GSTO1, GSTP1, GTF2A2, GTF2F1, GTF3A, GTF3C6, GUK1, GYG1, GYPC, GZMA, GZMB, GZMH, GZMK, GZMM, H1-3, H1-4, H2AZ1, H2AZ2, H3-3A, H3-3B, H4C3, HACD4, HADHA, HAX1, HBP1, HCLS1, HCST, HDAC1, HDDC2, HERPUD1, HERPUD2, HIGD2A, HINT1, HLA-A, HLA-B, HLA-C, HLA-DMA, HLA-DPA1, HLA-DPB1, HLA-DQA1, HLA-DQA2, HLA-DQB1, HLA-DRA, HLA-DRB1, HLA-DRB5, HLA-E, HLA-F, HM13, HMGA1, HMGB1, HMGB2, HMGN1, HMGN2, HMGN3, HMGN4, HMOX2, HNRNPA0, HNRNPA1, HNRNPA2B1, HNRNPA3, HNRNPC, HNRNPDL, HNRNPF, HNRNPH1, HNRNPH3, HNRNPK, HNRNPM, HNRNPR, HNRNPU, HNRNPUL1, HOPX, HP1BP3, HPCAL1, HPRT1, HPS1, HSD17B11, HSF1, HSP90AA1, HSP90AB1, HSP90B1, HSPA5, HSPA8, HSPA9, HSPB1, HSPD1, HSPE1, IAH1, ICAM2, ICAM3, ID2, IDH2, IDS, IER2, IER3IP1, IFI16, IFI27L2, IFITM1, IFITM2, IFITM3, IFNGR1, IFT25, IGBP1, IGFLR1, IK, IKZF1, IKZF3, IL10RA, IL16, IL27RA, IL2RB, IL2RG, IL32, IL7R, ILF2, ILF3, ILK, IMP3, INO80E, INPP4B, INPP5D, INTS11, IQGAP1, IRF1, IRF2, IRF3, IRF9, ISCU, ISG15, ISG20, ITGA4, ITGAL, ITGB1, ITGB1BP1, ITGB2, ITGB7, ITK, ITM2A, ITM2B, ITSN2, JAK1, JMJD1C, JPT1, JTB, JUN, JUNB, KCNA3, KCNAB2, KDELR1, KDELR2, KDM5A, KHDRBS1, KIF2A, KIF5B, KLF2, KLF3, KLF6, KLHDC2, KLRB1, KLRC4, KLRD1, KLRG1, KLRK1, KMT2A, KMT2E, KPNB1, KRAS, KRT10, KRTCAP2, KTN1, KXD1, LAG3, LAMP1, LAMTOR1, LAMTOR2, LAMTOR4, LAMTOR5, LAPTM4A, LAPTM5, LASP1, LAT, LBH, LBR, LCK, LCP1, LCP2, LDHA, LDHB, LDLRAP1, LEPROTL1, LGALS1, LIMD2, LIME1, LITAF, LMAN1, LMAN2, LNPEP, LPIN2, LPXN, LRP10, LRPAP1, LRRFIP1, LSM10, LSM14A, LSM2, LSM3, LSM4, LSM5, LSM6, LSM7, LSM8, LSP1, LTAP1, LTB, LUC7L2, LUC7L3, LY6E, LY9, LYAR, LYPLA2, LYSMD2, LYST, M6PR, MACF1, MAD1L1, MAF1, MAGOH, MAN2B1, MAP1LC3B, MAP4K1, MAP7D1, MAPK1IP1L, MAPRE2, MARCHF7, MAT2B, MATK, MAX, MAZ, MBNL1, MBP, MCL1, MCRIP1, MCUB, MDH1, MDH2, MEA1, MEAF6, MED10, MED15, MESD, METAP2, METTL23, METTL26, METTL5, METTL9, MFF, MFNG, MGAT1, MGAT4A, MGST3, MICOS10, MICOS13, MIEN1, MIER1, MIF, MKRN1, MLF2, MMADHC, MOB1A, MOB2, MOB4, MORF4L1, MPC2, MPG, MPHOSPH8, MRFAP1, MRFAP1L1, MRPL10, MRPL14, MRPL20, MRPL3, MRPL33, MRPL34, MRPL4, MRPL41, MRPL43, MRPL51, MRPL52, MRPL54, MRPL57, MRPS12, MRPS18B, MRPS21, MRPS24, MRPS34, MRPS5, MRPS6, MRPS7, MS4A1, MSN, MT-ATP6, MT-ATP8, MT-CO1, MT-CO2, MT-CO3, MT-CYB, MT-ND1, MT-ND2, MT-ND3, MT-ND4, MT-ND4L, MT-ND5, MT-ND6, MT1F, MT1X, MT2A, MTCH1, MTDH, MTLN, MTPN, MTRFR, MVP, MYADM, MYCBP2, MYDGF, MYH9, MYL12A, MYL12B, MYL6, MYO1F, MYO1G, MZT2A, MZT2B, N4BP2L2, NAA38, NAAA, NACA, NAP1L1, NAP1L4, NAPA, NAXE, NBDY, NCBP2AS2, NCK1, NCKAP1L, NCOR1, NCOR2, NDFIP1, NDUFA1, NDUFA10, NDUFA11, NDUFA12, NDUFA13, NDUFA2, NDUFA3, NDUFA5, NDUFA6, NDUFA7, NDUFAB1, NDUFAF3, NDUFB1, NDUFB10, NDUFB11, NDUFB2, NDUFB3, NDUFB4, NDUFB6, NDUFB7, NDUFB8, NDUFB9, NDUFC1, NDUFC2, NDUFS2, NDUFS5, NDUFS6, NDUFS7, NDUFS8, NDUFV1, NDUFV2, NECAP2, NEDD8, NELFCD, NELL2, NEMF, NFATC2, NFATC3, NFKBIA, NHERF1, NHP2, NIBAN1, NICOL1, NIN, NIPBL, NKG7, NKTR, NME2, NME3, NOL7, NONO, NOP10, NOP53, NOP58, NOSIP, NPC2, NPEPPS, NPM1, NR1H2, NR3C1, NRBP1, NRDC, NSA2, NSD3, NSG1, NT5C, NUB1, NUCB1, NUCB2, NUCKS1, NUCLEOLIN, NUDC, NUTF2, OAZ1, OCIAD1, OCIAD2, OFD1, OGA, OGFR, OGT, OLA1, OPTN, ORMDL1, ORMDL3, OS9, OSBPL8, OST4, OSTC, OSTF1, OTUB1, OXA1L, P2RY8, P4HB, PA2G4, PABPC1, PAFAH1B1, PAIP2, PAK2, PAPOLA, PARK7, PARP1, PARP10, PARP8, PARVG, PAXX, PBDC1, PBXIP1, PCBP1, PCBP2, PCED1B, PCIF1, PCM1, PCMT1, PCNP, PCSK7, PDAP1, PDCD10, PDCD2, PDCD4, PDCD5, PDCD6, PDCD6IP, PDIA3, PDIA6, PDLIM2, PEBP1, PECAM1, PET100, PFDN2, PFDN5, PFN1, PGAM1, PGK1, PGLS, PHB1, PHB2, PHF1, PHF11, PHF20, PHF3, PHIP, PIAS1, PIK3IP1, PIK3R1, PILRB, PIM1, PIN1, PITPNC1, PKM, PKN1, PLAAT4, PLAC8, PLCG1, PLEK, PLEKHF1, PLEKHJ1, PLP2, PLSCR3, PMPCB, PNISR, PNKD, PNN, PNPLA2, PNRC1, PNRC2, POLD4, POLE3, POLE4, POLR1D, POLR1H, POLR2B, POLR2C, POLR2E, POLR2F, POLR2G, POLR2I, POLR2J, POLR2K, POLR2L, POLR3GL, POMP, PPA1, PPCS, PPDPF, PPHLN1, PPIA, PPIB, PPIG, PPIH, PPM1G, PPM1K, PPM1M, PPP1CA, PPP1CB, PPP1CC, PPP1R11, PPP1R12A, PPP1R15A, PPP1R18, PPP1R2, PPP1R7, PPP2CA, PPP2R1A, PPP2R5C, PPP3CC, PPP4C, PPP4R2, PPP4R3B, PPP6C, PRDX1, PRDX2, PRDX5, PRDX6, PRELID1, PRF1, PRKACB, PRKCB, PRKCH, PRKCSH, PRKDC, PRMT1, PRMT2, PRP4K, PRPF38B, PRPF40A, PRPF6, PRPF8, PRR13, PRRC2B, PRRC2C, PSAP, PSENEN, PSIP1, PSMA1, PSMA2, PSMA3, PSMA4, PSMA5, PSMA6, PSMA7, PSMB1, PSMB10, PSMB2, PSMB3, PSMB4, PSMB6, PSMB8, PSMB9, PSMC1, PSMC3, PSMC4, PSMC5, PSMC6, PSMD11, PSMD13, PSMD2, PSMD3, PSMD4, PSMD6, PSMD7, PSMD8, PSMD9, PSME1, PSME2, PSMF1, PSMG2, PSTPIP1, PTBP1, PTBP3, PTDSS1, PTGDR, PTGER2, PTGER4, PTGES3, PTK2B, PTMA, PTP4A2, PTPN1, PTPN2, PTPN4, PTPN6, PTPN7, PTPRC, PTPRCAP, PTRHD1, PUF60, PWP1, PXN, PYCARD, PYCR2, PYHIN1, PYURF, R3HDM4, RAB10, RAB11A, RAB11B, RAB14, RAB1B, RAB27A, RAB29, RAB2A, RAB37, RAB5C, RAB5IF, RAB6A, RAB7A, RAB8A, RAB8B, RAB9A, RABAC1, RABGAP1L, RAC1, RAC2, RACK1, RAD21, RAD23A, RALY, RAN, RANBP1, RAP1A, RAP1B, RASA2, RASA3, RASAL3, RASGRP2, RASSF1, RASSF5, RASSF7, RBBP4, RBBP7, RBCK1, RBIS, RBL2, RBM17, RBM22, RBM25, RBM3, RBM39, RBM4, RBM6, RBM8A, RBMX, RBX1, RCN2, RCSD1, RECQL, REEP5, REL, RELA, RER1, RESF1, REST, REX1BD, RFC1, RFTN1, RGS10, RGS14, RGS19, RHEB, RHOA, RHOC, RHOF, RHOG, RHOH, RILPL2, RIOK3, RIPOR2, RNASEH2B, RNASEH2C, RNASEK, RNASET2, RNF11, RNF114, RNF126, RNF149, RNF166, RNF167, RNF181, RNF213, RNF216, RNF7, RNH1, RNMT, RNPS1, RO60, ROCK1, ROMO1, RORA, RPA1, RPA2, RPL10, RPL10A, RPL11, RPL12, RPL13, RPL13A, RPL14, RPL15, RPL17, RPL18, RPL18A, RPL19, RPL21, RPL22, RPL22L1, RPL23, RPL23A, RPL24, RPL26, RPL27, RPL27A, RPL28, RPL29, RPL3, RPL30, RPL31, RPL32, RPL34, RPL35, RPL35A, RPL36, RPL36A, RPL36AL, RPL37, RPL37A, RPL38, RPL39, RPL4, RPL41, RPL5, RPL6, RPL7, RPL7A, RPL7L1, RPL8, RPL9, RPLP0, RPLP1, RPLP2, RPN1, RPN2, RPS10, RPS11, RPS12, RPS13, RPS14, RPS15, RPS15A, RPS16, RPS17, RPS18, RPS19, RPS19BP1, RPS2, RPS20, RPS21, RPS23, RPS24, RPS25, RPS26, RPS27, RPS27A, RPS27L, RPS28, RPS29, RPS3, RPS3A, RPS4X, RPS4Y1, RPS5, RPS6, RPS6KA1, RPS7, RPS8, RPS9, RPSA, RRP1B, RSBN1, RSBN1L, RSF1, RSL1D1, RSL24D1, RSRC2, RSRP1, RSU1, RTF1, RTF2, RTN4, RTRAF, RUNX3, RWDD1, S100A10, S100A11, S100A4, S100A6, S1PR1, S1PR4, SAFB, SAFB2, SAMD3, SAMD9, SAMHD1, SAP18, SAP30BP, SARAF, SASH3, SAT1, SBDS, SCAF11, SCAMP2, SCAND1, SCML4, SCP2, SDAD1, SDF2L1, SDF4, SDHA, SDHAF2, SDHC, SDHD, SEC11A, SEC11C, SEC13, SEC31A, SEC61A1, SEC61B, SEC61G, SEC62, SELENOF, SELENOH, SELENOK, SELENOM, SELENOS, SELENOT, SELENOW, SELL, SELPLG, SEM1, SENP6, SEPHS2, SEPTIN1, SEPTIN2, SEPTIN6, SEPTIN7, SEPTIN9, SERBP1, SERF2, SERINC1, SERINC3, SERP1, SERPINB1, SESN1, SET, SETX, SF1, SF3A1, SF3A2, SF3A3, SF3B1, SF3B2, SF3B4, SF3B5, SF3B6, SFPQ, SFXN1, SH2D1A, SH2D2A, SH3BGRL, SH3BGRL3, SH3BP1, SH3BP5, SH3GLB1, SH3KBP1, SHFL, SHISA5, SHKBP1, SIGIRR, SIRPG, SIT1, SIVA1, SKAP1, SKP1, SLA, SLAMF6, SLAMF7, SLBP, SLC25A3, SLC25A39, SLC25A5, SLC25A6, SLC2A3, SLC38A1, SLC3A2, SLC44A2, SLC75A1, SLF1, SLFN5, SLTM, SMAP1, SMAP2, SMARCA5, SMARCC2, SMARCE1, SMCHD1, SMDT1, SMG1, SMIM26, SMS, SND1, SNRNP200, SNRNP40, SNRNP70, SNRPA, SNRPB, SNRPB2, SNRPC, SNRPD1, SNRPD2, SNRPE, SNRPF, SNRPG, SNRPN, SNU13, SNW1, SNX1, SNX17, SNX2, SNX20, SNX3, SNX5, SNX6, SOD1, SON, SORL1, SP100, SP110, SPATA13, SPCS1, SPCS2, SPCS3, SPN, SPOCK2, SPRYD3, SPSB3, SPTAN1, SQSTM1, SRGN, SRI, SRP14, SRP19, SRP72, SRP9, SRPK2, SRPRA, SRRM1, SRRM2, SRRT, SRSF1, SRSF10, SRSF11, SRSF2, SRSF3, SRSF4, SRSF5, SRSF7, SRSF8, SRSF9, SS18L2, SSB, SSBP1, SSNA1, SSR1, SSR2, SSR3, SSR4, SSRP1, SSU72, ST13, ST3GAL1, STAG2, STAT1, STAT3, STAT4, STAT5A, STAT6, STING1, STK10, STK17A, STK17B, STK38, STK4, STMN3, STMP1, STOM, STRAP, STUB1, STX10, STXBP2, SUB1, SUCLG1, SUMF2, SUMO1, SUMO2, SUMO3, SUN2, SUPT4H1, SUPT5H, SURF4, SVIP, SYF2, SYNCRIP, SYNE1, SYNE2, SYNGR2, SYNRG, SYPL1, SYTL1, SYTL3, SZRD1, TADA3, TAF15, TAF1D, TAF7, TAGAP, TAGLN2, TALDO1, TAOK3, TAP1, TAP2, TAPBP, TASOR, TAX1BP1, TBC1D10C, TBCA, TBCB, TBCC, TC2N, TCEA1, TCF25, TCF7, TCIRG1, TCP1, TECR, TERF2IP, TES, TEX264, TGFB1, TGFBR2, TGOLN2, THEM4, THEMIS, THOC2, THOC7, THRAP3, THUMPD1, THYN1, TIAL1, TIGIT, TINF2, TKT, TLE5, TLN1, TM9SF2, TMA7, TMBIM1, TMBIM4, TMBIM6, TMC6, TMC8, TMCO1, TMED10, TMED2, TMED4, TMED5, TMED9, TMEM109, TMEM123, TMEM147, TMEM14B, TMEM160, TMEM179B, TMEM219, TMEM230, TMEM243, TMEM256, TMEM258, TMEM35B, TMEM50A, TMEM59, TMEM9B, TMOD3, TMSB10, TMSB4X, TMUB1, TMX4, TNFAIP3, TNFAIP8, TNFRSF14, TNFRSF1B, TNIP1, TNRC6B, TOMM20, TOMM22, TOMM5, TOMM6, TOMM7, TOP1, TOX4, TPI1, TPM3, TPM4, TPR, TPST2, TPT1, TRA2B, TRABD, TRADD, TRAF3IP3, TRAM1, TRAPPC1, TRAPPC3, TRAPPC5, TRAPPC6A, TRAT1, TRIM22, TRIR, TRMT112, TSC22D3, TSC22D4, TSEN54, TSPAN14, TSPO, TSR2, TSTD1, TTC14, TTC3, TTC39C, TUBA1A, TUBA1B, TUBA4A, TUBB, TUFM, TUT4, TWF2, TXN, TXN2, TXNIP, TXNL1, TXNL4A, U2AF2, U2SURP, UBA2, UBA52, UBAC2, UBASH3A, UBB, UBC, UBE2A, UBE2B, UBE2D2, UBE2D3, UBE2E3, UBE2F, UBE2I, UBE2J1, UBE2L3, UBE2L6, UBE2N, UBE2V1, UBE2V2, UBE3A, UBL5, UBLCP1, UBXN1, UBXN4, UCP2, UFC1, UFD1, UFM1, UGP2, UHMK1, UPF2, UPF3A, UPP1, UQCR10, UQCR11, UQCRB, UQCRC1, UQCRC2, UQCRFS1, UQCRH, UQCRQ, USP11, USP15, USP16, USP34, USP47, UTRN, UXT, VAMP2, VAMP5, VAMP8, VAPA, VASP, VBP1, VCP, VDAC1, VDAC2, VDAC3, VEZF1, VIM, VKORC1, VMA22, VOPP1, VPS13C, VPS26B, VPS28, VPS29, VPS35, VPS36, VPS4A, VPS4B, VPS51, VSIR, WAPL, WAS, WASF2, WASHC1, WBP2, WDR1, WDR83OS, WHAMM, WIPF1, WNK1, WSB1, WTAP, XAF1, XBP1, XCL1, XRCC5, XRCC6, XRN1, XRN2, YARS1, YBX1, YIPF3, YME1L1, YPEL3, YPEL5, YTHDC1, YTHDF2, YWHAB, YWHAQ, YWHAZ, YY1, ZAP70, ZBTB38, ZC3H15, ZC3HAV1, ZFAND6, ZFP36, ZFP36L1, ZFP36L2, ZFR, ZMAT2, ZNF207, ZNF217, ZNF22, ZNF24, ZNF428, ZNF638, ZNF706, ZNF800, ZNHIT1, ZRANB2, ZYX

Column: Table_2.xlsx-DEGs_CD8__TN-CD8_naive_T_cells
Genes (1807): A1BG, AAK1, AAMP, AATF, ABCF1, ABHD14B, ABI1, ABLIM1, ABRACL, ACAP1, ACAP2, ACIN1, ACO2, ACP1, ACTB, ACTG1, ACTN1, ACTR1B, ACTR2, ACTR3, ADAR, ADD3, ADGRE5, ADH5, ADRM1, ADSL, AHNAK, AHSA1, AIF1, AIMP1, AIP, AKAP13, AKAP9, AKIRIN1, AKNA, AKR1B1, ALDH9A1, ALDOA, ALKBH5, ALKBH7, ALOX5AP, ANAPC11, ANAPC16, ANAPC5, ANKHD1, ANKRD12, ANKRD44, ANKRD49, ANP32A, ANP32B, ANTKMT, ANXA1, ANXA11, ANXA2R, ANXA5, ANXA6, ANXA7, AP1G2, AP1M1, AP2M1, AP2S1, APBA2, APBB1, APBB1IP, APEX1, APH1A, APRT, AQP3, ARF1, ARF5, ARFRP1, ARGLU1, ARHGAP15, ARHGAP25, ARHGAP30, ARHGAP4, ARHGAP45, ARHGAP9, ARHGDIA, ARHGDIB, ARHGEF1, ARHGEF3, ARID4B, ARIH2, ARL2, ARL2BP, ARL4C, ARL5A, ARL6IP1, ARL6IP4, ARL6IP5, ARLN, ARMH1, ARPC1B, ARPC2, ARPC3, ARPC4, ARPC5, ARRB2, ASF1A, ASH1L, ATF7IP, ATIC, ATM, ATP1A1, ATP5F1A, ATP5F1B, ATP5F1C, ATP5F1D, ATP5F1E, ATP5IF1, ATP5MC1, ATP5MC2, ATP5MC3, ATP5ME, ATP5MF, ATP5MG, ATP5MJ, ATP5MK, ATP5PB, ATP5PD, ATP5PF, ATP5PO, ATP6AP2, ATP6V0B, ATP6V0C, ATP6V0E1, ATP6V0E2, ATP6V1F, ATP6V1G1, ATRAID, ATRX, ATXN10, ATXN7L3B, AUP1, AURKAIP1, B2M, BACC1, BAG6, BANF1, BAX, BAZ1A, BBLN, BBX, BCAP31, BCAS2, BCCIP, BCL11B, BCL2, BCL7B, BCLAF1, BEX3, BIN1, BIN2, BLCAP, BLOC1S1, BLOC1S4, BNIP2, BNIP3, BNIP3L, BRD2, BRK1, BRMS1, BSG, BST2, BTF3, BTG1, BTG2, BTN3A2, BUB3, BZW1, C11orf58, C12orf57, C14orf119, C15orf40, C16orf54, C18orf32, C19orf53, C1GALT1, C1QBP, C1orf162, C9orf78, CABIN1, CACYBP, CALCOCO2, CALM1, CALM2, CALM3, CALR, CAMK4, CAMLG, CANX, CAP1, CAPN2, CAPZA1, CAPZA2, CAPZB, CARD16, CARD8, CARS1, CASP4, CAST, CAT, CBX3, CCDC12, CCDC69, CCDC85B, CCL5, CCM2, CCNC, CCND2, CCND3, CCNDBP1, CCNG1, CCNI, CCNL1, CCNL2, CCR7, CCS, CCSER2, CCT2, CCT3, CCT4, CCT5, CCT6A, CCT7, CCT8, CD164, CD2, CD247, CD27, CD37, CD3D, CD3E, CD3G, CD44, CD46, CD47, CD48, CD5, CD52, CD53, CD55, CD6, CD69, CD7, CD74, CD8A, CD8B, CD96, CD99, CDC25B, CDC26, CDC37, CDC40, CDC42, CDC42SE1, CDC42SE2, CDK11A, CDK2AP2, CDK5RAP3, CDKN1B, CEBPZ, CELF2, CEP57, CFAP97, CFDP1, CFL1, CHCHD10, CHCHD2, CHCHD7, CHD1, CHD2, CHD3, CHD4, CHMP3, CHMP7, CHURC1, CIAO2B, CIB1, CIRBP, CISH, CITED2, CKLF, CLEC2B, CLEC2D, CLIC1, CLNS1A, CLPP, CLTA, CMPK1, CNBP, CNIH1, CNN2, CNOT2, CNOT7, CNOT8, CNPPD1, CNPY2, CNPY3, COMMD6, COMMD7, COPE, COPS5, COPS6, COPS9, COPZ1, CORO1A, CORO1B, COTL1, COX14, COX16, COX17, COX4I1, COX5A, COX5B, COX6A1, COX6B1, COX6C, COX7A2, COX7A2L, COX7B, COX7C, COX8A, COXFA4, CPNE1, CPNE3, CRBN, CRIP1, CRLF3, CSDE1, CSK, CSNK1A1, CSNK2B, CSTB, CTNNB1, CTSA, CTSC, CTSD, CTSS, CTSW, CUL1, CUTA, CXCR4, CYBA, CYBC1, CYC1, CYCS, CYFIP2, CYLD, CYRIB, CYTH1, CYTIP, DAD1, DAP3, DARS1, DAXX, DAZAP2, DBI, DBNL, DCK, DCTN2, DCTN3, DCXR, DDIT4, DDOST, DDT, DDX17, DDX18, DDX21, DDX24, DDX39A, DDX39B, DDX3X, DDX46, DDX5, DDX6, DECR1, DEF6, DEGS1, DEK, DENND1C, DENND2D, DENR, DGCR6L, DGKA, DGUOK, DHPS, DHRS7, DHX36, DMAC1, DNAJA1, DNAJA2, DNAJB1, DNAJB6, DNAJC15, DNAJC19, DNAJC4, DNAJC7, DNAJC8, DNMT1, DNPH1, DNTTIP2, DOCK10, DOCK8, DPM3, DPP7, DRAP1, DSTN, DUSP1, DUT, DYNC1H1, DYNLL1, EAPP, ECH1, EDF1, EEF1A1, EEF1B2, EEF1D, EEF1G, EEF2, EGLN2, EID1, EIF1, EIF1AX, EIF1B, EIF2A, EIF2S2, EIF2S3, EIF3A, EIF3D, EIF3E, EIF3F, EIF3G, EIF3H, EIF3I, EIF3K, EIF3L, EIF3M, EIF4A1, EIF4A2, EIF4B, EIF4G2, EIF4H, EIF5, EIF5A, EIF5B, EIF6, ELF1, ELOB, ELOC, ELOVL5, EMB, EMC10, EMC4, EMD, EML4, EMP3, ENO1, ENSA, ENY2, EPB41, EPC1, EPHX2, EPRS1, ERAP2, ERGIC2, ERGIC3, ERH, ERICH1, ERP29, ESD, ESYT1, ETFB, ETS1, EVI2A, EVI2B, EVL, EWSR1, EZR, FAAP20, FAM107B, FAM133B, FAM162A, FAM174C, FAM204A, FAM32A, FAU, FBL, FCMR, FDFT1, FERMT3, FGD3, FGFR1OP2, FIP1L1, FIS1, FKBP1A, FKBP5, FKBP8, FLI1, FLNA, FLOT1, FLOT2, FLT3LG, FNBP1, FNBP4, FNTA, FOS, FOXP1, FRG1, FRYL, FTH1, FTL, FUNDC2, FUS, FXR1, FXYD5, FYB1, FYRD1, G3BP1, G3BP2, GABARAP, GABARAPL2, GADD45GIP1, GAPDH, GATA3, GBP1, GBP2, GCC2, GDI2, GGNBP2, GHITM, GID8, GIMAP1, GIMAP2, GIMAP4, GIMAP5, GIMAP6, GIMAP7, GLG1, GLOD4, GLRX, GLUD1, GMFG, GNAI3, GNAS, GNB2, GNG2, GNG5, GOLGA4, GOLGA7, GORASP2, GPBP1, GPI, GPS2, GPSM3, GPX4, GRAMD1A, GRAP2, GRB2, GRSF1, GSTK1, GSTO1, GSTP1, GTF2A2, GTF2B, GTF2F1, GTF3A, GTF3C6, GUK1, GYPC, GZMM, H1-3, H1-4, H2AZ1, H2AZ2, H3-3A, H3-3B, H4C3, HADHA, HARS1, HAX1, HCLS1, HCST, HDAC1, HDAC2, HECTD1, HERC2, HERPUD1, HERPUD2, HIF1A, HIGD2A, HINT1, HLA-A, HLA-B, HLA-C, HLA-DPA1, HLA-DPB1, HLA-E, HLA-F, HM13, HMGA1, HMGB1, HMGB2, HMGN1, HMGN2, HMGN3, HMGN4, HMOX2, HNRNPA0, HNRNPA1, HNRNPA2B1, HNRNPA3, HNRNPC, HNRNPDL, HNRNPF, HNRNPH1, HNRNPH2, HNRNPH3, HNRNPK, HNRNPM, HNRNPR, HNRNPU, HNRNPUL1, HP1BP3, HPCAL1, HSD17B11, HSF1, HSP90AA1, HSP90AB1, HSP90B1, HSPA5, HSPA8, HSPA9, HSPB1, HSPD1, HSPE1, HSPH1, ICAM2, ICAM3, ID2, IDH2, IER2, IER3IP1, IFITM1, IFITM2, IFITM3, IFNAR2, IGBP1, IGFLR1, IGSF8, IK, IKZF1, IKZF3, IL10RA, IL16, IL27RA, IL2RG, IL32, IL4R, IL6ST, IL7R, ILF2, ILF3, IMMT, IMP3, IMPDH2, INO80E, INPP4B, INTS10, INTS11, IPCEF1, IQGAP1, IRF1, IRF2, IRF3, IRF9, ISCU, ISG20, ITGA4, ITGB2, ITGB7, ITK, ITM2A, ITM2B, ITSN2, JAK1, JAK3, JMJD1C, JPT1, JTB, JUN, JUNB, KCNA3, KCNAB2, KDELR1, KDELR2, KDM5A, KHDRBS1, KIF2A, KIF5B, KLF2, KLF3, KLF6, KLRC4, KLRK1, KMT2E, KPNB1, KRAS, KRT10, KRTCAP2, KTN1, KXD1, LAGE3, LAMP1, LAMTOR1, LAMTOR4, LAMTOR5, LAPTM4A, LAPTM5, LARS1, LASP1, LAT, LBH, LBR, LCK, LCP1, LCP2, LDHA, LDHB, LDLRAP1, LEF1, LEPROTL1, LETMD1, LIMD2, LIME1, LIPA, LITAF, LMAN1, LMAN2, LMBRD1, LNPEP, LPXN, LRP10, LRPAP1, LRRFIP1, LRRN3, LSM10, LSM14A, LSM2, LSM3, LSM4, LSM5, LSM6, LSM7, LSM8, LSP1, LTA4H, LTAP1, LTB, LUC7L2, LUC7L3, LY6E, LY9, LYAR, LYPLA2, LYSMD2, M6PR, MAD1L1, MAF1, MAGED2, MAGOH, MAL, MAN2B1, MAP1LC3B, MAPK1IP1L, MAPRE1, MAPRE2, MARCHF7, MARCKSL1, MAT2B, MAX, MBNL1, MBP, MCL1, MCUB, MDH1, MDH2, MEA1, MEAF6, MED10, MESD, METAP2, METTL23, METTL26, METTL5, METTL9, MFF, MFNG, MGAT1, MGAT4A, MGST3, MICOS10, MICOS13, MIER1, MIF, MKRN1, MLF2, MMADHC, MOB1A, MORF4L1, MPC2, MPHOSPH8, MRFAP1, MRFAP1L1, MRPL11, MRPL14, MRPL18, MRPL20, MRPL3, MRPL33, MRPL34, MRPL41, MRPL43, MRPL51, MRPL52, MRPL54, MRPL57, MRPS15, MRPS18B, MRPS21, MRPS24, MRPS26, MRPS33, MRPS34, MRPS35, MRPS5, MRPS6, MRPS7, MSL3, MSN, MT-ATP6, MT-ATP8, MT-CO1, MT-CO2, MT-CO3, MT-CYB, MT-ND1, MT-ND2, MT-ND3, MT-ND4, MT-ND4L, MT-ND5, MT-ND6, MT1F, MT1X, MT2A, MTCH1, MTDH, MTLN, MTPN, MTRFR, MVP, MX2, MYC, MYCBP2, MYDGF, MYG1, MYH9, MYL12A, MYL12B, MYL6, MYO1G, MZT2A, MZT2B, N4BP2L2, NAA20, NAA38, NACA, NAP1L1, NAP1L4, NAPA, NARF, NARS1, NBDY, NBEAL1, NCBP2AS2, NCF1, NCOA4, NCOR1, NCOR2, NDFIP1, NDUFA1, NDUFA10, NDUFA11, NDUFA12, NDUFA13, NDUFA2, NDUFA3, NDUFA5, NDUFA6, NDUFA7, NDUFAB1, NDUFAF3, NDUFAF8, NDUFB1, NDUFB10, NDUFB11, NDUFB2, NDUFB3, NDUFB4, NDUFB5, NDUFB6, NDUFB7, NDUFB8, NDUFB9, NDUFC1, NDUFC2, NDUFS2, NDUFS5, NDUFS6, NDUFS7, NDUFS8, NDUFV1, NDUFV2, NECAP2, NEDD8, NELL2, NEMF, NFKBIA, NHERF1, NHP2, NIFK, NIPBL, NKG7, NKTR, NME2, NME3, NOG, NOL7, NONO, NOP10, NOP53, NOP58, NOSIP, NPAT, NPC2, NPM1, NR3C1, NRBP1, NRDC, NSA2, NSD3, NSG1, NSMCE1, NT5E, NUB1, NUCB1, NUCB2, NUCKS1, NUCLEOLIN, NUDC, NUDCD2, NUDT16L1, NUTF2, OAZ1, OCIAD1, OCIAD2, OFD1, OGA, OGT, OLA1, ORMDL1, ORMDL3, OS9, OSBPL8, OST4, OSTC, OSTF1, OTUB1, OXA1L, OXLD1, OXNAD1, P2RY8, P4HB, PA2G4, PABPC1, PABPC4, PAFAH1B1, PAG1, PAIP2, PAK2, PAPOLA, PARK7, PARP1, PARP8, PASK, PAXX, PBXIP1, PCBP1, PCBP2, PCED1B, PCGF5, PCIF1, PCM1, PCMT1, PCMTD1, PCNP, PCSK7, PDAP1, PDCD10, PDCD2, PDCD4, PDCD5, PDCD6, PDCD6IP, PDE3B, PDIA3, PDIA6, PDLIM2, PEBP1, PECAM1, PET100, PFDN2, PFDN5, PFKL, PFN1, PGAM1, PGK1, PGLS, PHB1, PHB2, PHF1, PHF11, PHF14, PHF20, PHF3, PHIP, PIAS1, PIGC, PIK3IP1, PIK3R1, PIM1, PIM2, PIN1, PITHD1, PKM, PLAAT4, PLAC8, PLCG1, PLEKHA1, PLP2, PLSCR3, PMPCB, PNISR, PNKD, PNN, PNPLA2, PNRC1, PNRC2, POLD4, POLE3, POLE4, POLR1D, POLR1H, POLR2A, POLR2C, POLR2E, POLR2F, POLR2G, POLR2I, POLR2K, POLR2L, POLR3GL, POMP, POP5, PPA1, PPCS, PPDPF, PPHLN1, PPIA, PPIB, PPIG, PPIH, PPM1G, PPM1K, PPM1M, PPP1CA, PPP1CB, PPP1CC, PPP1R11, PPP1R12A, PPP1R18, PPP1R2, PPP1R7, PPP2CA, PPP2R1A, PPP2R5C, PPP3CC, PPP4C, PPP4R3B, PPP6C, PPT1, PQBP1, PRDX1, PRDX2, PRDX3, PRDX5, PRDX6, PRELID1, PRKACB, PRKCH, PRKCSH, PRKDC, PRMT1, PRMT2, PRP4K, PRPF19, PRPF38B, PRPF40A, PRPF6, PRPF8, PRPS1, PRR13, PRRC2B, PRRC2C, PSAP, PSIP1, PSMA1, PSMA2, PSMA5, PSMA6, PSMA7, PSMB1, PSMB10, PSMB2, PSMB3, PSMB4, PSMB6, PSMB8, PSMB9, PSMC5, PSMC6, PSMD13, PSMD2, PSMD4, PSMD6, PSMD7, PSMD8, PSME1, PSME2, PSMF1, PSMG2, PTBP1, PTDSS1, PTGER2, PTGES3, PTK2B, PTMA, PTP4A2, PTPN1, PTPN2, PTPN4, PTPN6, PTPRC, PTPRCAP, PUF60, PWP1, PYCARD, PYCR2, PYURF, R3HDM4, RAB11A, RAB11B, RAB14, RAB1B, RAB2A, RAB4A, RAB5C, RAB5IF, RAB7A, RABAC1, RAC1, RAC2, RACK1, RAD21, RAD23A, RALA, RALY, RAN, RANBP1, RAP1A, RAP1B, RAPGEF6, RASA2, RASA3, RASAL3, RASGRP2, RASSF5, RBBP4, RBBP7, RBCK1, RBIS, RBL2, RBM17, RBM25, RBM3, RBM39, RBM4, RBM8A, RBMX, RBX1, RCAN3, RCN2, RCSD1, REEP5, RELA, RER1, RESF1, REST, REX1BD, RGCC, RGL4, RGS10, RGS14, RGS19, RHOA, RHOF, RHOG, RHOH, RIN3, RIPOR2, RNASEH2B, RNASEH2C, RNASEK, RNASET2, RNF113A, RNF114, RNF149, RNF167, RNF181, RNF213, RNF216, RNF44, RNF5, RNF7, RNH1, RNMT, RNPS1, ROCK1, ROMO1, RPA1, RPA2, RPIA, RPL10, RPL10A, RPL11, RPL12, RPL13, RPL13A, RPL14, RPL15, RPL17, RPL18, RPL18A, RPL19, RPL21, RPL22, RPL22L1, RPL23, RPL23A, RPL24, RPL26, RPL27, RPL27A, RPL28, RPL29, RPL3, RPL30, RPL31, RPL32, RPL34, RPL35, RPL35A, RPL36, RPL36A, RPL36AL, RPL37, RPL37A, RPL38, RPL39, RPL4, RPL41, RPL5, RPL6, RPL7, RPL7A, RPL7L1, RPL8, RPL9, RPLP0, RPLP1, RPLP2, RPN1, RPN2, RPP21, RPS10, RPS11, RPS12, RPS13, RPS14, RPS15, RPS15A, RPS16, RPS17, RPS18, RPS19, RPS19BP1, RPS2, RPS20, RPS21, RPS23, RPS24, RPS25, RPS26, RPS27, RPS27A, RPS27L, RPS28, RPS29, RPS3, RPS3A, RPS4X, RPS4Y1, RPS5, RPS6, RPS7, RPS8, RPS9, RPSA, RRP1B, RSBN1, RSBN1L, RSF1, RSL1D1, RSL24D1, RSRC2, RSRP1, RTF2, RTN4, RTRAF, RWDD1, RWDD3, S100A10, S100A11, S100A4, S100A6, S1PR1, S1PR4, SAFB, SAFB2, SAMHD1, SAP18, SARAF, SASH3, SAT1, SATB1, SBDS, SCAF11, SCAMP2, SCAND1, SCML4, SCP2, SDAD1, SDCBP, SDF4, SDHA, SDHAF2, SDHC, SDHD, SEC11A, SEC13, SEC31A, SEC61B, SEC61G, SEC62, SECISBP2, SELENOF, SELENOH, SELENOK, SELENOM, SELENOT, SELENOW, SELL, SELPLG, SEM1, SENP6, SEPHS2, SEPTIN1, SEPTIN2, SEPTIN6, SEPTIN7, SEPTIN9, SERBP1, SERF2, SERINC1, SERINC3, SERP1, SERPINB1, SET, SF1, SF3A1, SF3A2, SF3A3, SF3B1, SF3B2, SF3B4, SF3B5, SF3B6, SFXN1, SGF29, SH3BGRL, SH3BGRL3, SH3BP1, SH3KBP1, SH3YL1, SHFL, SHISA5, SIGIRR, SINHCAF, SIRPG, SIT1, SIVA1, SKAP1, SKP1, SLC25A11, SLC25A3, SLC25A39, SLC25A5, SLC25A6, SLC38A1, SLC3A2, SLC44A2, SLFN5, SLTM, SMAP1, SMAP2, SMARCA5, SMARCB1, SMARCE1, SMCHD1, SMDT1, SMIM26, SMIM7, SMNDC1, SMPD1, SNAP23, SND1, SNRK, SNRNP200, SNRNP40, SNRNP70, SNRPA, SNRPB, SNRPB2, SNRPC, SNRPD1, SNRPD2, SNRPE, SNRPF, SNRPG, SNRPN, SNU13, SNX17, SNX20, SNX3, SNX6, SOD1, SON, SORL1, SP100, SP110, SP140L, SPAG7, SPCS1, SPCS2, SPG21, SPINT2, SPN, SPOCK2, SPOP, SPSB3, SPTAN1, SQSTM1, SRGN, SRI, SRP14, SRP19, SRP72, SRP9, SRPRA, SRRM1, SRRM2, SRRT, SRSF1, SRSF10, SRSF11, SRSF2, SRSF3, SRSF4, SRSF5, SRSF7, SRSF8, SRSF9, SS18L2, SSB, SSBP1, SSNA1, SSR1, SSR2, SSR3, SSR4, SSRP1, SSU72, ST13, ST3GAL1, STAG2, STAT1, STAT3, STAT5A, STAT6, STK17A, STK17B, STK38, STK4, STMN1, STMN3, STMP1, STRAP, STUB1, STXBP2, SUB1, SUCLG1, SUMF2, SUMO1, SUMO2, SUMO3, SUN2, SUPT20H, SUPT3H, SUPT4H1, SUSD3, SVIP, SYF2, SYNCRIP, SYNE1, SYNE2, SYNGR2, SYNRG, SYPL1, SYTL1, SZRD1, TAF15, TAF1D, TAF7, TAF9, TAGAP, TAGLN2, TALDO1, TAOK3, TAP1, TAP2, TAPBP, TAX1BP1, TBC1D10A, TBC1D10C, TBCA, TBCB, TC2N, TCEA1, TCF25, TCF7, TCP1, TECR, TERF2IP, TES, TESPA1, TEX264, TFAM, TGFBR2, TGOLN2, TGS1, THEM4, THEMIS, THOC2, THOC3, THOC7, THRAP3, THUMPD1, THYN1, TIAL1, TIMM13, TIMP1, TKT, TLE5, TLN1, TMA7, TMBIM1, TMBIM4, TMBIM6, TMC6, TMC8, TMCO1, TMED10, TMED2, TMED4, TMED9, TMEM106B, TMEM109, TMEM123, TMEM14B, TMEM14C, TMEM160, TMEM179B, TMEM204, TMEM219, TMEM230, TMEM243, TMEM256, TMEM258, TMEM35B, TMEM50A, TMEM59, TMEM9B, TMF1, TMIGD2, TMOD3, TMPO, TMSB10, TMSB4X, TNFAIP3, TNFAIP8, TNFRSF14, TNRC6B, TOB1, TOMM20, TOMM22, TOMM5, TOMM6, TOMM7, TOP1, TOX4, TPI1, TPM3, TPP2, TPR, TPST2, TPT1, TRA2B, TRABD, TRABD2A, TRAF3IP3, TRAM1, TRAPPC1, TRAPPC3, TRAPPC5, TRAPPC6A, TRAT1, TRIM22, TRIR, TRMT112, TSC22D3, TSC22D4, TSPAN14, TSPAN32, TSPO, TSR2, TSTD1, TTC1, TTC14, TTC3, TTC39C, TUBA1A, TUBA1B, TUBA4A, TUBB, TUBGCP2, TUFM, TUT4, TWF2, TXK, TXN, TXN2, TXNIP, TXNL1, U2AF1L4, U2AF2, U2SURP, UBA2, UBA52, UBAC2, UBB, UBC, UBE2B, UBE2D2, UBE2D3, UBE2G2, UBE2I, UBE2J2, UBE2L3, UBE2L6, UBE2N, UBE2V1, UBE2V2, UBE3A, UBL5, UBL7, UBLCP1, UBTF, UBXN1, UBXN4, UCP2, UFC1, UFD1, UGP2, UHMK1, UPF2, UPF3A, UPP1, UQCR10, UQCR11, UQCRB, UQCRC1, UQCRC2, UQCRFS1, UQCRH, UQCRQ, USP11, USP15, USP16, USP34, USP4, UXT, VAMP2, VAMP5, VAMP8, VAPA, VASP, VBP1, VCP, VDAC1, VDAC2, VDAC3, VIM, VPS13C, VPS28, VPS29, VPS35, VPS36, VPS51, VSIR, WAS, WASF2, WASHC1, WASHC3, WBP2, WDR1, WDR6, WDR83OS, WIPF1, WSB1, XBP1, XRCC5, XRCC6, XRN2, YBX1, YME1L1, YPEL3, YTHDC1, YTHDF2, YWHAB, YWHAQ, YWHAZ, YY1, ZAP70, ZBTB25, ZC3H15, ZC3HAV1, ZCCHC7, ZFAND1, ZFP36, ZFP36L1, ZFP36L2, ZFR, ZMAT2, ZNF207, ZNF217, ZNF22, ZNF24, ZNF428, ZNF638, ZNF706, ZNF800, ZNHIT1, ZNHIT3, ZRANB2, ZYX
